Paper: PMC11785716
Gene lists read by software from the paper's tables and supplementary files (Rummagene). Names were converted to human gene symbols, whatever the organism studied; row order is not kept.

Column: 41598_2024_82857_MOESM1_ESM.docx-0-Plant_Class
Genes (14): FUT4, CD8A, ANPEP, CD6, CD2, CD5, CD7, CD4, CR2, MME, CD9, ITGB2, CD19, CD14
